Paper: PMC4480803
Gene lists read by software from the paper's tables and supplementary files (Rummagene). Names were converted to human gene symbols, whatever the organism studied; row order is not kept.

Column: BMRI2015-960840.nxml--Upregulated_genes
Caption: HCC1937SCGB1A1TFC20orf114LYNX1CLCA2CASP14CPEGLN3C7orf29MATN2SERPINA3TNFSF10TMC4ANGPTL4LY6DS100A8CHI3L2KRT15PSCASELENBP1NUPR1ANKRD37CLDN8FBXO32PLXND1SERPINA5FOSNDRG1CRIP2WFDC2
Genes (30): ACTR6, ACYP1, AMH, ANP32A, AP1B1, AURKA, C1QTNF12, ECT2, EFNA1, EIPR1, GM2A, HEBP1, HSPA8, IFIT1, ILK, KTN1, NFE2L2, NGRN, NUF2, OAT, PABPC3, PDPK1, PEDS1-UBE2V1, PWP1, RCN2, SLBP, STAT1, STX3, TMED10, ZNF117

Column: BMRI2015-960840.nxml--Downregulated_genes
Caption: HCC1937SCGB1A1TFC20orf114LYNX1CLCA2CASP14CPEGLN3C7orf29MATN2SERPINA3TNFSF10TMC4ANGPTL4LY6DS100A8CHI3L2KRT15PSCASELENBP1NUPR1ANKRD37CLDN8FBXO32PLXND1SERPINA5FOSNDRG1CRIP2WFDC2
Genes (29): A4GNT, ACO2, ALDH3B2, ATF1, BAX, BLZF1, BPNT1, CARHSP1, CCAR1, CLASRP, CSNK2A1, CTSZ, CYP1B1, DCTPP1, DSCC1, EXO1, FKBP10, MZT1, PTGS1, S100A9, SLC39A7, ST3GAL4, TEX261, TMA16, TMSB4X, TRAF4, TUBA3C, VWA5B1, YWHAG

Column: BMRI2015-960840.nxml--Unnamed_2
Caption: HCC1937SCGB1A1TFC20orf114LYNX1CLCA2CASP14CPEGLN3C7orf29MATN2SERPINA3TNFSF10TMC4ANGPTL4LY6DS100A8CHI3L2KRT15PSCASELENBP1NUPR1ANKRD37CLDN8FBXO32PLXND1SERPINA5FOSNDRG1CRIP2WFDC2
Genes (29): ABHD10, ALDH7A1, ATP6V1C1, BORA, BUB1, CCT8, CDC45, CDCA8, CIP2A, DDX47, EBNA1BP2, FGF2, FUBP1, GTF2B, KIF2C, MEST, MKI67, NCAPG, NCAPH, NSMAF, ODC1, PCLAF, PHLDA1, SLC10A3, SLC20A1, SREBF2, SUB1, TFPI2, VEGFC

Column: BMRI2015-960840.nxml--Unnamed_3
Caption: HCC1937SCGB1A1TFC20orf114LYNX1CLCA2CASP14CPEGLN3C7orf29MATN2SERPINA3TNFSF10TMC4ANGPTL4LY6DS100A8CHI3L2KRT15PSCASELENBP1NUPR1ANKRD37CLDN8FBXO32PLXND1SERPINA5FOSNDRG1CRIP2WFDC2
Genes (29): AIFM2, ARF1, ATP1B1, C2orf76, CLDN4, COX7B, CRK, D2HGDH, DIABLO, DUSP22, DYNC2I2, FFAR3, GDI1, HMOX1, KCTD17, MAK16, MEIS3, MYOM2, NMT1, NUP188, PHF2, SCAF1, SLC25A1, SYNE4, TIMM50, TMEM168, TMEM183A, TROAP, WHR1

Column: BMRI2015-960840.nxml--Unnamed_4
Caption: HCC1937SCGB1A1TFC20orf114LYNX1CLCA2CASP14CPEGLN3C7orf29MATN2SERPINA3TNFSF10TMC4ANGPTL4LY6DS100A8CHI3L2KRT15PSCASELENBP1NUPR1ANKRD37CLDN8FBXO32PLXND1SERPINA5FOSNDRG1CRIP2WFDC2
Genes (27): ACTA1, ADM, ASNS, ATF4, BAK1, BCLAF3, CCN2, CLIC4, DUSP1, EGR1, ENDOD1, ID1, IFI6, JUN, MED12, MXD1, NR4A1, NR4A2, OR14K1, RGS16, RNF126, SCNM1, SREBF2, SYCE1, TPM4, ZG16, ZNF783

Column: BMRI2015-960840.nxml--Unnamed_5
Caption: HCC1937SCGB1A1TFC20orf114LYNX1CLCA2CASP14CPEGLN3C7orf29MATN2SERPINA3TNFSF10TMC4ANGPTL4LY6DS100A8CHI3L2KRT15PSCASELENBP1NUPR1ANKRD37CLDN8FBXO32PLXND1SERPINA5FOSNDRG1CRIP2WFDC2
Genes (27): ANGPTL4, ANKRD37, BPIFB1, CASP14, CHI3L2, CLCA2, CLDN8, CP, CRIP2, EGLN3, FBXO32, KRT15, LY6D, LYNX1, MATN2, NDRG1, PLXND1, PSCA, S100A8, SCGB1A1, SELENBP1, SERPINA3, SERPINA5, TF, TMC4, TNFSF10, WFDC2
